Paper: PMC13676027
Gene lists read by software from the paper's tables and supplementary files (Rummagene). Names were converted to human gene symbols, whatever the organism studied; row order is not kept.

Column: FSB2-40-e72350-s004.docx-0-Antigen
Genes (8): CD19, CD4, CD8A, CD9, FCGR3B, KLRK1, NCAM1, PTPRC

Column: FSB2-40-e72350-s002.pdf-0-C
Genes (11): C2, C3, C4A, C5, C6, C7, C9, CCL2, FGF6, IL13, KITLG

Column: FSB2-40-e72350-s002.pdf-0-D
Genes (8): ACKR2, CCL8, CENPX, DIO2, FGF7, IL15, MAB21L3, UBA7

Column: FSB2-40-e72350-s002.pdf-0-F
Genes (8): ATP5PF, CCL13, F2, F3, F5, F7, F8, F9

Column: FSB2-40-e72350-s002.pdf-0-G
Genes (8): BAG6, BDNF, C6orf47, CLIC1, GPANK1, H1-0, MSH5, PRB3

Column: FSB2-40-e72350-s002.pdf-0-K
Genes (10): CCL20, IFNG, IL4, KRT1, KRT3, KRT4, KRT5, KRT7, KRT9, RPL10

Column: FSB2-40-e72350-s002.pdf-1-C
Genes (8): C2, C3, C4A, C5, C6, C7, C9, MIF

Column: FSB2-40-e72350-s002.pdf-1-D
Genes (8): ACKR2, CCL3, CENPX, CXCL5, DIO2, MAB21L3, TPO, UBA7

Column: FSB2-40-e72350-s002.pdf-1-F
Genes (10): ATP5PF, CCL19, F2, F3, F5, F7, F8, F9, FGF4, TNFRSF10D

Column: FSB2-40-e72350-s002.pdf-1-G
Genes (8): BAG6, C6orf47, CLIC1, FGF9, GPANK1, H1-0, MSH5, PRB3

Column: FSB2-40-e72350-s002.pdf-1-K
Genes (8): IL17A, KRT1, KRT3, KRT4, KRT5, KRT7, KRT9, RPL10
